Gene lists read by software from the paper's tables and supplementary files (Rummagene). Names were converted to human gene symbols, whatever the organism studied; row order is not kept.

Genes (6): SMYD2, ERG, IL6R, LDLR, LRP1, DAB2IP
Column: 41598_2019_Article_56230.nxml--Unnamed_3
Caption: tested ten known AAA SNPs for association with diameter of the aneurysm sac (Table **2**)  Individual SNP analysis of AAA associated SNPs reported by GWAS and the association results for diameter of the aneurysm sac (in millimeters)Near(est) gene(s)PSRC1- CELSR2-SORT1IL6RSMYD2CDKN2BAS1/ANRILDAB2IPLRP1LINC00540LDLRPCIF1-ZNF335-MMP9ERG

Paper: PMC6934821
